Paper: PMC11398825
Source: Rummagene, which extracts columns of genes from supplementary tables. Genes are given as human symbols even where the study used another organism, and not in the table's order.

Column: medi-103-e39002.nxml-Table_3-node_name
Genes (6): CCNA2 CCNB1 CCNB2 CDK1 MAD2L1 RRM2
